Gene lists read by software from the paper's tables and supplementary files (Rummagene). Names were converted to human gene symbols, whatever the organism studied; row order is not kept.

Genes (21): CHRAC1, COMMD5, DGAT1, EXOSC4, GRINA, PAPLN, PHF20L1, PTK2, PYCR3, SCRIB, SLC52A2, THEM6, TIGD5, TMEM68, VPS28, ZFTRAF1, ZNF16, ZNF250, ZNF34, ZNF623, ZNF7
Column: gb-2013-14-11-r126-S7.xlsx-Supp_Table_4-Additional_file_7_Genes_correlated_to_candidate_miRNAs
Caption: only those consistently correlated in the two cohorts. The numbers of correlated genes were 2**7**  Additional file 7Genes correlated to candidate miRNAs. For each of the four candidate miRNAs, the genes that were consistently found correlated (miRNA-mRNA Spearman correlation > |0.3|) in both the discovery and replication cohorts are listed. The genes are sorted by increasing correlation based on the discovery cohort’s correlation values  Click here for file

Genes (31): ADAMTS4, AQP9, ARSI, CLTC, COL11A1, DPH3, FTSJ3, HK3, JPT1, MMP14, MYADM, NACC2, NME2, NUP54, P4HA2, PLAU, PLAUR, PLPP4, PPM1D, PSMC5, SKA2, SLC16A3, SNF8, TIMP2, TLK2, TNFSF4, TREM1, TRIM37, VMP1, WNT2, ZFR
Column: gb-2013-14-11-r126-S7.xlsx-Supp_Table_4-Unnamed_4

Genes (48): ANKRD30A, BUB1B, C19orf18, CCNB2, CCR1, CDC6, CDCA7, CDCA8, CENPA, CEP55, COPS9, CTDSP1, DNALI1, DRC3, ERCC1, EZH2, GFRA1, IDH2, KCTD3, KCTD6, KIF11, MAGED2, MAPK1, MAPT, MCM5, ME1, NDC80, NFE2L3, NUP50, OIP5, P4HA3, PDIA6, PDK1, PURA, RRM2, SCUBE2, SNTB1, SORCS2, SPATA7, STK32B, SYT17, TMEM26, TMEM8B, TTC8, UGCG, WWP1, ZMYND10, ZNF552
Column: gb-2013-14-11-r126-S7.xlsx-Supp_Table_4-Unnamed_8

Genes (255): AADAT, ABAT, ABCA3, ACOT4, ACSL4, ADAMTS1, ADAT2, ADCY9, ADGRG6, ADM, ADORA2B, ADSL, ADTRP, AGR2, ANKRD35, ANTKMT, ANXA1, ARHGAP21, ARHGEF4, ARV1, ATPAF2, BAIAP2, BBOX1, BCAS4, BCL9, BLVRA, BOC, BTN3A1, C2orf15, CAPN6, CARD6, CAV2, CCDC50, CCN6, CCND2, CDH3, CDS1, CEP57, CERS2, CHI3L1, CHMP2A, CHMP4B, CHST3, CLIC4, COG2, COG7, COPZ1, COQ7, COX17, COX6A1, CP, CPNE3, CPNE5, CREB3L4, CRNKL1, CRYAB, CRYBG3, CSRP2, CX3CL1, CXCL2, CYB561D2, CYB5R1, CYP39A1, CYRIA, DEFB1, DEPP1, DNAJC1, DPYD, DZIP1, ECI1, EGFR, EMILIN2, ENPP2, ENSA, ERBB3, FAAH, FABP7, FAHD1, FAM20A, FAM20B, FAM89A, FAS, FBP1, FOXA1, FOXC1, FOXN3, FRMD3, FUT4, FZD7, G6PC3, GABARAPL1, GBP2, GLUL, GNAI1, GYPC, HACD1, HAGH, HAGHL, HLA-G, HSD17B7, IARS2, ICA1, IGFBP3, IMPA2, INPP1, ITM2C, JRKL, KCNJ3, KCNK5, KCNN4, KCTD3, KIAA0319L, LHX4, LONP2, LOXL4, LRRC34, MAGED2, MARVELD2, MCCC2, METRN, METTL25B, MID1, MISP, MLEC, MLPH, MMAB, MMP7, MRAS, MRPL24, MRPS14, MRPS34, MSN, MT1X, MTA3, NAXE, NDUFA3, NDUFB10, NENF, NFIB, NFIL3, NFS1, NME3, NME4, NTHL1, NUDT16L1, ODR4, ORMDL2, PAFAH1B3, PAFAH2, PAGR1, PAPLN, PAQR8, PARD6B, PCOLCE2, PDGFRA, PDPK1, PELI1, PEX11B, PEX19, PHGDH, PIGM, PIGO, PIGT, PLA2G4A, PLAGL1, PLCL2, PLEKHF1, PLS3, PMVK, PPA2, PPDPF, PPM1A, PRNP, PROM1, PRR15L, PSAT1, PSENEN, PTK6, PYCR2, PYCR3, RABEP2, RALGAPB, RALGPS2, RARRES1, RASIP1, RBMS1, RCAN1, RGL1, RGMA, RND3, RNF103, RNF150, ROMO1, ROPN1, RRAD, RUNDC1, RYR1, S100B, SAA4, SATB1, SCAND1, SCCPDH, SCHIP1, SCPEP1, SCYL3, SERPINB5, SERPING1, SERTAD3, SFXN2, SKAP2, SLC2A3, SMUG1, SNX25, SPR, STAC, STARD10, STOX2, STRBP, STUB1, SUCO, SUN2, SYT17, TCEA3, THTPA, TLE4, TMCO1, TMEM43, TMEM9, TMOD1, TRIM2, TSLP, TTC8, TUBB6, TUSC2, UBE2E3, UBE3B, USP30, VPS25, VSIR, WDFY3, WWP1, YBX1, YBX3, YEATS2, YIPF6, ZDHHC16, ZDHHC24, ZFTRAF1, ZNF217, ZNF462, ZNF467, ZNF532, ZNF552, ZNF597, ZNF688
Column: gb-2013-14-11-r126-S7.xlsx-Supp_Table_4-Unnamed_12

Paper: PMC4053776
